Paper: PMC2788213
Gene lists read by software from the paper's tables and supplementary files (Rummagene). Names were converted to human gene symbols, whatever the organism studied; row order is not kept.

Column: pone.0008072.s001.xls-Sheet1-Ensembl_Gene_ID
Caption: in expression level compared to mock infected cells in at least one time point (**Table S1**)  Summary of gene expression in response to influenza A virus infection. Fold change of gene expression in response to H1N1 and H5N1 compared to mock infection at 1, 3 and 6 h post-infection time were shown. The “-” and no sign before the number indicates the down- and up-regulation of the gene respectively in influenza A infected cells compared to mock. HGNC Gene Symbol is HUGO Gene Nomenclature Committee approved gene symbol. *Ratio [H5N1,6 h]/[H1N1,6 h] indicates the fold change of gene expression in response to H5N1 compared to H1N1 infection at 6 h post-infection time. **IFN-Related? indicates if the gene is related to the IFN response.(0.05 MB XLS)  Click here for additional data file
Genes (104): NFKBIZ TJP2 PFKFB3 IRF2 ARID5A MAP3K8 C3orf38 NEURL3 KLF4 ZNFX1 NFKBIA CCR7 SOCS1 PTGS2 ATF5 HELZ2 OASL NOCT PELI1 IFNB1 SSTR2 CXCL11 RTP4 CXCL10 CCNB1 HIVEP2 TRAF3IP2 BIRC3 TNFSF10 CCL8 CCL20 IFNA1 CD274 IFNL1 ICAM1 RNF19B GPR183 DUSP5 LCP2 RIPK2 GADD45B IFIT3 DHX58 ZC3H12A ADM PNISR IL1B TNFAIP6 PMAIP1 SLC16A6 RCAN1 IFIT2 ISG20 MASTL CXCL9 IL12A MAPK6 MSL2 USP18 TNFSF15 TENT5A WTAP BAMBI CDKN2AIP NR4A2 SGK1 IFIT5 TIPARP ZC3H12C ISG15 IRAK2 RSAD2 CH25H NAMPT GBP5 ETV3 PPP1R15A TNFSF9 MX1 CSRNP1 GBP4 PTX3 HCAR2 IDO1 STX11 TNFAIP3 TRAF1 ZFX LAMP3 IRF1 MXD1 RBBP6 OTUD1 ITGB8 CMPK2 SPRY2 CXCL8 SLAMF7 HERC5 IFIT1 SOCS3 PRDM1 IFIH1 DNAJB4

Column: pone.0008072.s001.xls-Sheet1-HGNC_Gene_Symbol
Genes (113): C3orf38 CXCL8 ICAM1 USP18 IFNL1 HERC5 PTGS2 SGK1 SPRY2 CCL4 NEURL3 TENT5A DHX58 IFIH1 MASTL TRAF1 CCL5 CXCL10 DNAJB4 LAMP3 OASL GBP4 CDKN2AIP IDO1 IFNB1 CCL3 MAPK6 MXD1 GPR183 CCL4L1 NFKBIA CH25H CCNB1 ISG20 GADD45B TNFSF9 DUSP5 STX11 ITGB8 PFKFB3 RIPK2 TNFAIP3 IL12A IRF1 GBP5 CD274 NR4A2 CCL20 RNF19B TRAF3IP2 ETV3 MAP3K8 CMPK2 PTX3 TIPARP TNF HCAR3 IFIT1 PPP1R15A NOCT IFIT2 CSRNP1 TJP2 H3C1 TNFSF15 SOCS1 PRDM1 PLEKHO2 WTAP PELI1 IRF2 MSL2 ZC3H12A CCL3L1 BIRC3 TNFAIP6 OTUD1 PNISR ZNFX1 SLC16A6 KLF4 ISG15 ADM RSAD2 IRAK2 ATF5 ARID5A HELZ2 RTP4 IFNA1 RCAN1 MX1 NFKBIZ HIVEP2 NAMPT IL1B CXCL11 SSTR2 LCP2 IFIT3 PMAIP1 BAMBI ZFX SLAMF7 IFIT5 ZC3H12C CCR7 TNFSF10 RBBP6 CXCL9 HCAR2 SOCS3 CCL8
